Source: Rummagene, which extracts columns of genes from supplementary tables. Genes are given as human symbols even where the study used another organism, and not in the table's order.

Genes (285): PNRC1, HSPA1A, PAQR6, S100B, PSMB8, HES1, SLC35F1, DUSP18, ARPC1A, MAL, SDC4, LPCAT2, TUBB2B, CADM1, EPDR1, RALY, M6PR, ZFP36L1, SYF2, C4B, ASPA, ANK3, TPRG1L, PDE12, FXYD7, JUN, CELF2, CRIP2, CNN3, NHERF2, TAF13, KLF13, ACOT2, BST2, NCAM1, TSPO, LGALS3, CYP2J2, XAF1, CFL1, PSPH, KLF6, COX7C, LBH, NDUFS7, EPHA5, TMEM176A, NKD1, RASAL2, PMP22, ACOT1, ANXA1, IER2, STX7, RETREG1, VMP1, CADM2, TPD52, GLTP, C1orf35, JUNB, ART3, DHRS3, ARL8A, SCN7A, CRYAB, ATP8A1, RTKN, KCNA2, IFIT3, DHRS1, CTNS, ATF3, JOSD2, EMP1, MAFK, IER3, FXYD1, NTRK3, SLC31A2, SECISBP2L, PLEKHA4, FOS, SLC43A3, RXRG, CSRP1, MGST3, ENHO, DHH, CPE, GPR37L1, ATP1B2, PDLIM4, EIF1, SEMA6D, ID3, NDFIP2, CSRNP1, STMN1, ITGB4, FOSB, S100A4, METRNL, TMOD2, MPZ, DDHD1, NPDC1, APOE, CMTM5, PTK2, EIF1B, CD59, EMP2, S1PR3, TSPAN15, CSMD1, STBD1, AHNAK, ACTG1, C4A, ZFP36, ZFAND6, TRIM13, TRIM35, WNT6, CCSER2, NINJ1, NRN1, RAB3B, MID1IP1, TMEM205, PDGFA, CADM4, SCARB2, HMGB1, DYNLRB1, MT1G, ITGB8, KCNA1, GPNMB, CHL1, ATP1A2, TSC22D4, BHLHE40, PLSCR4, PEX5L, SAT1, IFI35, EGR1, LMNA, SOSTDC1, PREX2, HAGHL, AVPI1, LDHB, MATN4, FERMT2, SNX7, HMGCS2, DBI, S100A1, KCNA6, CTSC, BTG1, NTNG1, MIF4GD, HSPA1B, GULP1, CDH19, PPIA, TMEM176B, FABP5, IFI27L2, IER5, ZEB2, FIBP, RAP1A, IGSF11, RGCC, STARD13, PLCE1, H1-0, CTSO, MBP, ALDH1A1, GJC3, ZNF281, PTN, SNX10, ITPK1, COMT, CDC42EP3, TNFSF9, LHFPL6, ITGA6, B2M, EHBP1, PCDH9, ARLN, TALDO1, NR4A1, FXYD3, VAPA, SERPINA3, RDM1, TNS3, SLC27A1, GPM6B, FBXO7, SBSPON, NDRG1, RPRD1A, PRSS23, ADAMTS20, NDRG2, UBC, PHLDA1, SEMA3B, GAS7, RNF5, RASSF4, CEBPD, CD9, MT2A, KLF2, PLP1, SOCS3, PLSCR1, LGI4, PALLD, SBNO2, CDKN2C, LMTK1, DUSP6, CNP, MAG, USF2, EGR2, RSU1, PTEN, ITPR1, SFRP5, SNX16, PLEKHB1, PSMB10, NFKBIA, MOCS2, KCNH2, ARPC1B, CAB39L, H3-3B, SIRT2, MBOAT2, CCDC107, F3, CD82, PARP14, FRYL, CD200, TAX1BP3, SORBS2, VWA1, GATM, HBEGF, TST, DUSP1, GPX4, LGI1, NOL7, SNCA, WWP1, FRAT2, QTMAN, GNAI1, VGLL3, CAPG, PRNP, TXNIP, BTG2, YWHAH, TMEM50A, GAS2L3, ITIH5, PPP2R2A, EPB41L4B
Column: NIHMS1838959-supplement-6.xlsx-Marker_genes-Unnamed_10
Caption: stage. Marker genes of each cell type accurately distinguished among cell types (Figure S7A; **Table S5**)

Genes (283): KCNK2, FBXO4, IFNGR1, RBP4, PCOLCE, HACD2, RPS25, OLFML3, S100A10, PDGFRA, SEC61B, RPS14, GLUL, CPQ, CD81, ANGPTL1, RPS19, CYGB, SLC29A1, AEBP1, MEOX2, TF, CP, COPE, SULT1A3, DBP, CTSH, SOD3, FSTL1, RCN3, SDC2, GPX7, KDELR2, TMED2, FAP, BAMBI, SERF2, RPS8, OST4, LRP1, IFITM2, FN1, ISLR, NAV1, MGP, STEAP3, RPS28, ECM2, CTSZ, COL6A1, SPARC, TSHZ2, MMP2, NBL1, CLEC3B, COL6A2, B3GALNT1, CD63, COL8A1, BGN, IGFBP7, IKBIP, LAPTM4A, ABI3BP, TMEM45A, PLAC9, DDTL, MYOC, ANGPTL7, MT-CO3, TSC22D3, SMCO4, SULT1A1, CLCN5, IGF1, NOP10, CAVIN1, SPP1, OGN, CPED1, ATP5F1E, PODN, GSTT2, THY1, THBS4, PTGES, P2RY14, AP3S1, MYLK, CD302, BACE2, RAMP2, ITM2B, ADAMTS2, PID1, REXO2, PLXDC1, PAMR1, MXRA8, EBF1, RGMB, MGST1, LGALS1, ITM2C, CD47, TMEM263, C1QTNF2, GNG11, DDT, DCN, FBN1, IL33, NUPR1, QPCT, COL3A1, RPL13, MCRIP1, EGFR, LSP1, SULT1A2, CXCL12, ECM1, NUCB2, TMED9, SULT1A4, SULF1, SWI5, RGS10, DPEP1, CCL7, MT-ND4, SRPX, BIN1, MFGE8, KRTCAP2, CRIP1, ST3GAL4, TM4SF1, KDELR3, PLTP, PLPP3, CCL11, CTSK, TCF4, RPL35A, EBF2, FAM114A1, PTGFR, CDKN2B, COL6A3, CCL15, CPXM2, LAMB2, GLIPR2, TPPP3, GPC3, TMED3, SCARA5, CAV1, TMSB10, BCL7C, PSAP, RNASE4, TBX18, XBP1, ANK2, TMEM100, P2RY1, FKBP11, RASGRP2, RHOJ, SERPINF1, COL15A1, C1R, RRBP1, SELENOS, FTL, UBB, PPIB, IFT20, SEC11C, CD34, VIT, HLF, RPS18, ATF5, MFAP5, PPP1R2B, GJB5, PPP1R2, VKORC1, THBS1, MANF, ITM2A, CCL23, CCDC28B, NENF, HERPUD1, GSTM1, ERG28, IGFBP6, TUBB6, SLC1A3, GPC4, SMOC2, CSPG4, MT-ND5, PAM, LAMA2, RPL22L1, ATOX1, ZBTB20, LTBP1, BET1L, MT-CO1, STEAP4, CYB5A, ADAMTSL3, RPL36, RPS27A, IL11RA, PDPN, LAMC1, UGP2, BICC1, CYBA, JAM2, FBLN2, RAB3IL1, IFITM1, NRXN2, COL1A2, ABCA6, MAN1A1, COX6C, ARL4A, VTN, SERPINH1, POFUT2, RPS4X, DPM3, PLEKHF1, RPL35, VAMP4, RTL8C, CRISPLD2, SERPING1, PDLIM2, ARL1, HTRA3, ABCA9, MPV17L2, RUNX1T1, FOXS1, CST6, GPX8, FEZ1, ENPP2, GSTT2B, C1S, EFEMP1, TGFBI, IFITM3, FCGRT, CCL2, PRELP, LUM, NID1, GSN, TCEAL9, COL1A1, RAMP1, PER3, COPZ2, CPXM1, APOD, SEC61G, TMEM258, CTSB, OSR2, HTRA1, MAGED2, FKBP7
Column: NIHMS1838959-supplement-6.xlsx-Marker_genes-Unnamed_11
Caption: stage. Marker genes of each cell type accurately distinguished among cell types (Figure S7A; **Table S5**)

Genes (1615): IDH3B, PINX1, ILDR2, WNT10B, PROK2, ZNF488, CCND2, TOX2, LIPG, MALT1, TESC, DUSP4, CHCHD10, ROR2, TMEM132B, TROAP, SNRPF, GAB2, COL13A1, MT2A, INHBB, CTNNAL1, GAPDH, GLI1, CXCL6, NPNT, LRATD1, TUBA1C, CYYR1, TFPI2, CACNG4, TEAD4, TMSB15A, CDCA8, HOMER2, COA7, CCKAR, C1QL1, LRP3, SCARA3, APBA1, BHLHE41, RPLP0, MCAM, HOXB9, ANKRD1, TNFRSF10D, TBX20, ACAT2, KANK4, PDE3B, EVA1A, GABRA5, FOXD2, TBX2, GREM1, URB2, HLF, RANBP1, NSDHL, RPS16, ARMH4, AXL, INPP5A, PTGER4, NME1, ST8SIA2, GDNF, NDNF, NOP58, SIX1, ITGBL1, ARNT2, COTL1, RUVBL2, CLDN1, DLL4, CYB5R2, NCAM1, PES1, DRAXIN, CELF2, PCDH1, ACSL1, OSBPL6, FNDC1, PPP1R15A, SLC29A1, GFOD1, PLAU, TSHZ3, EBF3, PPIF, PXDC1, KCNMB4, NPY, RPS17, RPL7A, FDPS, CDC42EP1, HAUS7, CD34, SOX13, AEN, FOXF2, SSTR2, CCNB1, KLF5, LZTS1, CYP24A1, EGLN3, BYSL, DDX25, EPS8, SLC7A5, MAP3K14, MSX2, NEDD9, ARID3B, SOX7, RAI2, DDX39A, ISM1, SLC14A1, CAMK4, MGP, BCL6, EDN1, KCNF1, B4GALNT4, KIF26A, PUM3, CDCA7L, KITLG, TMEM171, CNTFR, PRXL2B, LGI2, ABLIM1, HDAC9, NEFM, CXCL14, GPC3, VSTM2L, BRSK2, RPL7L1, DDX51, EIF3G, LRRC8D, VCAN, LRFN1, NOP14, LPCAT1, FRZB, NEFH, KIT, GPD1L, POP7, TEX15, FAM78B, HUNK, SLC8A2, GFRA1, RARRES2, SSRP1, MSX1, ALYREF, CTDSPL, ZNF593, FAM43A, OLIG2, GATM, PCSK5, SERTAD4, HMGB3, BUB1, LYAR, MAGI1, BICD2, PHLDB2, GPR161, TSPAN18, IL17RB, MAP3K1, POU3F1, MYBBP1A, FST, NARS2, FDXR, HGH1, EYA2, GINS2, EIF4A1, EPHB4, GPR27, HGF, CDH8, FNIP2, FTSJ3, RASL11B, MCM5, MAFF, CHRDL1, AFMID, STK32B, BCORL1, PGM5, PLCB1, FLRT2, TAL1, BCL11B, ABHD17C, CDH11, TC2N, STAC, AMPH, WDR77, CHGB, BOP1, SLC6A11, SOX9, ONECUT2, PLEKHG3, AFAP1L1, PLK1, DUSP5, HNRNPH3, ICOSLG, SLC25A5, ASNS, RSL1D1, GPRC5C, CTTNBP2, TMOD2, COL27A1, SH3RF1, SLC7A10, UBE2QL1, HBA1, ABCF2, CD70, VWCE, FZD4, ATF3, CYS1, HIVEP3, LDLRAD3, FOXO1, SFRP2, POLR1E, FARP1, FEZ1, SCD5, ZFYVE28, CDC25A, FAM163A, EZR, LEF1, CCDC137, CMTM7, GDF10, NR5A2, ITPRIPL1, SRGAP1, ANKLE1, PAK1IP1, RRS1, BMPR1B, WSCD1, DAB1, CHCHD4, DKC1, PDGFB, CA8, CRMP1, CYP2B6, GABRA4, ARL4C, NOP56, ADAMTS19, AIF1L, ASRGL1, NRN1, ATCAY, SHISA3, CECR2, SHISA2, GLDC, EPHA2, KIAA1549L, HNRNPA2B1, MFHAS1, DSC2, ARFGEF3, APCDD1, PTPRD, VLDLR, PIM1, AGAP1, OSR1, PALD1, SQLE, KIFC3, KCNIP3, PAX7, KRT4, PPARGC1B, KPNB1, TP53I11, RPS28, RAB20, BRIX1, PRKAA2, AKR1B1, PRPF19, BICC1, FMN2, NR2E1, RHBDL3, LMO2, GRWD1, TSPAN33, POLR3K, NHP2, PIK3CD, MACROH2A2, G0S2, NRXN3, CXCL8, APLN, ILF2, CCBE1, LRRC8C, PENK, DBI, IL17D, FBRSL1, CBS, NEXN, ZFAND2A, NOG, DHCR24, RBPJ, PCP4, KCNB2, ROBO2, RIPK2, SCARB1, ARHGDIB, SIGMAR1, SVEP1, CLTB, TM6SF1, OXTR, PPFIBP2, ADCY1, WDR74, LTV1, COA4, NOLC1, TJP2, NFIB, ADD2, HMOX2, POLRMT, EIF3CL, ELAC2, ABTB2, PYGB, PREX1, PLCL2, TACC3, ARHGAP20, NRIP3, SURF6, KARS1, WDR3, GPRIN1, HOXA13, CXCR4, SLC1A1, COPS6, URB1, TRAP1, GNG12, CCDC124, MRTO4, ARHGAP29, TGFBR3, FAM81A, SAMD5, FUBP1, NMU, KLHL29, RAB11FIP4, WTIP, EMILIN3, SLC25A6, ADRA1D, NKX2-4, NDUFB10, SNCB, TSPAN5, TTYH2, CADM3, PLA2G7, RPL14, RPUSD1, PSRC1, RPL28, FBL, IL17RD, CDCA7, SAMD12, NTRK2, C1QTNF2, LGR5, DHX33, NXN, PTMA, NKAIN1, SMARCA4, PRDM13, PALM2AKAP2, RELN, PRMT5, TMTC1, ZC3H18, SPTBN2, PDZD4, THRB, PTCH1, PHLDA2, GALNT8, U2AF2, RBM24, TMEM200A, PNN, PLPPR4, MRPS5, MRPS12, FGF5, STRIP2, PLXNA2, JPH1, DTYMK, KCNK5, DACT1, TRMT1, ARHGEF28, RPL5, PDE1C, CYP26B1, DCAF13, ADAMTS7, GTPBP6, FARSB, GPS1, PDE4A, MAN1C1, CHD5, PSAT1, GJA3, LMNB2, UNG, DPF3, PA2G4, EEF1D, CLVS2, PLEKHO1, DDIAS, PDE8B, NELFA, COL4A6, RIN3, ASPNAT, AMOTL2, STC2, SLC27A2, STEAP1B, TMEM201, SMS, CADM1, TRIP10, LARP6, CDH4, GALNT14, CLDN10, CTPS1, CYCS, RNF144B, PRMT1, P2RY1, CSF1, KLF16, TNFRSF21, DCTPP1, ADAMTS1, IRAK3, LPAR1, RNF144A, SERBP1, GADD45GIP1, SOX2, FGD4, PNMA6A, PNMA2, TIAM2, SH3BP4, SNU13, NPR3, STMN2, SHISAL1, LAMA1, NXPH2, ODC1, SLCO4A1, UNC13A, TMEM11, ESM1, STEAP1, NXPH4, UPP1, PTGFR, NUCLEOLIN, WNT5B, PSTPIP2, PDLIM5, EWSR1, SFRP1, RACK1, CNR1, GALNTL6, THBS4, CARM1, EEF1B2, RPL10A, IER3, PLEKHA7, RAB3IL1, VCAM1, AK4, FZD3, TTC9, DNMT1, FAT3, HOXB8, SPHK1, PRR16, MMP1, PDE10A, OSBPL10, MGLL, TUFM, ADAM23, UST, FXYD6, TGFB2, SFRP4, KCNQ5, BMP7, KCNJ12, ATP5MC1, ATOH8, GLUL, PRRX1, DTX4, NDRG1, KCNK2, MYC, MARS2, NOL6, BCL11A, ZIC3, RPLP1, MB21D2, RNF128, MTSS1, SYT2, TMEM98, SEL1L3, PDLIM1, FGFR4, COL21A1, DAAM2, KCNJ2, DIO2, PPIH, CHCHD3, CYGB, RASSF2, PITX1, DDAH1, INA, RGS10, ANKRD13A, TBXAS1, FHL1, RRP15, IPO4, FIGNL1, SH3RF3, PLD5, EMILIN2, PABPC1, PFKFB3, RPS6KA2, IRF8, JCAD, INHBA, RNF157, BIRC3, MVD, NGDN, MCC, SLX9, ADRA1B, NR2F1, BCAR3, GRK3, RUNX1T1, TUB, PHGDH, ADCY8, RAC3, THBD, FAM89A, UBE2E1, SWAP70, HHEX, PTPRF, KLHL23, YBX1, BASP1, PDCD2, METTL13, DAB2IP, UCK2, EFTUD2, SHANK2, AJUBA, SCN5A, SORD, FBXL16, GLIS3, HMGA1, DIRAS1, FUS, CYC1, WDR18, GLO1, BCL2, PARD3, PLEKHH2, LENG9, SLC35F2, RIMKLA, CCK, NDUFS6, LRRC7, LHX2, MTA1, SLC2A6, FOXC2, PRR5, EFHD1, NTF3, KIF20A, MARK1, GPI, MAFB, KCNQ2, KXD1, EFNB2, AXIN1, LINGO1, DNAAF5, CBLN1, TRPA1, FAM107B, SMAD6, ANO1, PAQR5, KRT8, DLL1, RGS4, EIF3C, LPAR3, FAM131B, FOXA2, PLCE1, TRIP13, DCHS1, MAP3K5, CYTL1, WDR12, SOX3, IRAK1, RIPOR2, TKT, EFS, ENPP2, MAP7D3, EIF4E3, GNL3, RPL17, RASL11A, TCF15, STOM, MBP, FRMD4B, SYT16, USP44, GADD45B, RPSA, CENPV, SLIT3, THSD4, KRT18, UBE2S, NPAS2, NKX2-5, DUSP6, CCL2, SNTB1, RPS7, INO80E, RPS6KA4, CD24, CXADR, RGCC, ZNF598, EPB41L3, JAKMIP1, PDCD5, IMPDH1, NIP7, ZNF853, FGF11, CBX8, FAM184A, MRPS34, PCSK6, RPL13, VGLL2, PPP2R3B, NPTX1, BCS1L, RPL18, RNPS1, PLA2G4A, LMO7, NTN1, RIMS4, DUSP9, ZYX, CTSC, MLF1, ATAD3A, SLC25A19, HEY1, CTU2, CDH20, FAM167A, BATF3, MFAP3L, KCNQ3, PLXNC1, RAN, GRIP2, EPB41L4B, CGNL1, LRP4, GNL2, NOS2, HOPX, NDUFB9, KRTAP1-5, SHC2, CACTIN, CBX2, RGMA, PTPRT, RPL8, IGFBP3, GEMIN4, EIF1AX, SLC5A6, FASN, LETM1, RNF182, IGSF9, NR4A1, IRX3, CYTH3, TM4SF1, CDC20, ARHGEF26, RFLNA, RRP1B, ST6GAL1, SHE, PMP22, AURKA, SERPINB2, DHRS2, LAMP3, CCN2, CHRM3, KAZN, CKMT1A, PPP2R2B, VGLL3, DDX21, SYNE3, HOXD13, RUVBL1, GAS1, MCM7, TTLL12, RPS5, MLLT3, BMP2, MCM6, RORB, GATAD2A, NR0B1, DSC3, SPINDOC, F3, MKX, ADRM1, ANKS1B, NDUFAF2, MERTK, CYP2S1, TBC1D8, PSMC4, LRAT, ADISSP, WDR43, POGK, NECTIN1, HES1, PROM1, CCDC88C, NPPB, MUC3A, C11orf87, CHML, COL12A1, PRKAR2B, PPP2R2C, SINHCAF, KLF6, AMD1, NSG1, UGT8, FOSL1, PITPNC1, IGF2BP3, NIN, RRP1, DMRT2, DUOX2, SACK1D, RPS8, PLK2, PRDX2, PPA1, ATP8B1, CLPP, NTRK3, PLAGL1, SPRY2, TRIM71, TMEM200C, KCNG1, DSCAM, BMP4, TLE3, ITGA6, FDFT1, DHODH, PUS1, BIRC5, YBX2, NTN4, HEATR1, PDCD11, EPB41L5, H2AC15, PHB2, AKAP12, SAFB, FJX1, COL2A1, BMP8B, SCML2, PLPP3, MRPL3, NOS1AP, ADGRA2, B3GAT1, RPS15, IGFBP2, CBR3, SOCS3, PFAS, MIF, DENND3, PRKCH, NOS1, CCDC86, ITGA8, MTHFD1L, ZNF395, FERMT1, NETO1, HPCAL4, NAA10, ZPR1, SAPCD2, ARHGDIA, SYNDIG1, ITIH5, XTBD1, NTMT1, C8orf33, CPED1, ZEB2, POU4F1, PHB1, CXCL1, IMP4, SPON1, TDRD10, FKBP4, MCF2L, CHERP, CBX4, FAXC, BMPER, KCNS1, PGBD5, ZBTB7C, RTN1, MMP24, CCN1, FAM149A, EPAS1, KCTD12, THAP4, RPIA, ID4, AFF3, TNFRSF11A, N4BP3, DTD1, GNAO1, NLE1, LBX2, NTM, RGS16, C2orf72, GRK6, OPRD1, TFAP2C, ARMC6, GEM, EIF4G1, EHD4, TFCP2L1, CLASRP, ANK1, NPW, DAPK1, CNKSR2, POU3F3, PUF60, CCN4, ITPK1, EXOSC2, DDIT4L, SULF2, KCNS3, DPYSL4, FBLN1, GABBR2, MAP7D2, GNG4, CDH23, CNIH3, RPL6, CDX2, PTPN3, PNMA3, TNFAIP3, RIOX2, TMEM179, DDN, RAI14, ALDH1A3, IL1B, WDR46, IRX1, POLR3G, SLC35G1, ARHGAP22, DDX56, FOXC1, WDR75, WDR1, APBA2, MAP2K3, TOMM22, GRM4, CYFIP2, TMEM255A, FRRS1L, TUNAR, FGFR2, PTCHD1, ANXA2, NSUN2, MMP25, HMGCS1, CPZ, EIF5A, TMEM47, OCLN, GDF7, DKK1, HIP1R, PEG3, CITED4, ITGB2, DRD2, PFKM, HAND2, DHX34, PDPN, SOX1, ZFP36L2, EPOP, CPM, ALPP, PAPPA, IRX5, AMOT, GPRC5B, MDH2, MYOCD, SH2D5, L1CAM, TNIP1, DGAT2, DAB2, DOK5, ACAN, RPS3, CCDC112, SYK, TXN, ATAD3B, SNRPB, SMOC2, C1orf226, PDGFRA, RBM14, FLT1, DHCR7, PCGF5, GCLM, GSTP1, BEND4, ECSIT, MORC4, NMT2, CKB, PTGIS, TOP1MT, PAICS, RPF2, PID1, COL8A2, JAG1, C11orf68, KHDRBS3, BTF3, GPM6B, SOWAHC, DRD1, ADRB2, ZHX2, HSP90AB1, HDHD5, IKZF1, PTGS2, EIF3D, ADM, BARX1, ENO1, SKA3, ANO4, PLEKHG1, FLI1, ACSS1, LRRC2, HSPA8, ACACB, PTX3, LAMC3, CTSV, NIPAL4, ALPK2, WIF1, CD247, TGFA, DPYSL2, HCN2, TBC1D30, BAMBI, ARK2C, COL8A1, ZNF536, EGFR, WWC1, B4GALNT3, CCDC80, DCAF12L2, CAV1, LIF, RASSF3, EML1, SCD, FOXD1, MSC, AGTPBP1, NOC3L, TOX3, RPL24, OLFM1, ELAVL3, REEP1, SNRPA, TMEM151B, PODN, RBP4, TRMT61A, BCAT1, ASTN1, VASH2, FHL2, NPTX2, RASGRF2, DMRT1, SLC47A1, RFLNB, ITGA9, HSPA12A, UNC5B, PTTG1, FBLN5, CHDH, COX4I1, PAMR1, EBF2, NOB1, DLK1, ABCB1, CSMD2, C1orf21, CDO1, CSTF2, TBC1D1, BMAL2, EEF2KMT, MRPL4, S1PR1, PACSIN3, TSR1, ANGPT2, RPL35, SBSPON, TLE1, LYRM7, MCOLN3, FAM124A, HAS2, MATK, NHS, TXNRD2, MRPS2, UHRF1, SLC22A3, MLPH, ZNF22, RRP9, SLC12A2, MECOM, LGI3, MAPK8IP2, PTGER2, KBTBD11, FAM117A, COL15A1, RTL5, DGKK, MAMLD1, PARD6G, ADGRB1, HES6, PELI2, EMP1, TIMM13, GABRQ, SLC7A14, PHYHIPL, PRKAG2, PALM3, MGAT4A, FARSA, CNN3, INKA2, TIMM50, FSTL1, GATA2, DDX55, MRAS, ENC1, GPC4, CPAMD8, SLC7A2, BTG1, CAMK2N2, EIF3B, HNRNPU, PAX6, SURF2, CCNA1, LIMS3, PNPT1, DCTN1, ATF4, PAX2, MSI1, CHRM2, CDHR3, PPAN, FBN2, PALLD, USP13, IRS2, CNTN4, TRIM47, MATN3, RDH10, RAPGEF4, LBH, GABRB2, SAMD4A, FLT3, BMI1, AHCY, UBASH3B, MTURN, PRPS2, TNS3, RAP1GAP, HSPD1, GATA6, SYNM, RPL18A, FAM124B, SH3GL2, SRSF2, NTNG2, FRMD3, NFE2L3, OXCT1, CD200, HMX1, NRXN2, LPL, SCN4B, INSM1, S1PR3, APEX1, KHSRP, MIX23, RNF126, RPS6, ARHGAP36, ADCYAP1R1, ATP1A3, LRRC20, ZMYND19, KIF5C, YBX3, NAV2, IGFBPL1, SERINC2, RPL12, PTBP1, OCA2, SPATA13, CA12, UQCC3, CADM4, RGS20, IL6R, FAM86B1, EMX2, LRATD2, GTF2H2, EN2, ASTN2, DLC1, FGFR3, MAF, SALL3, DNER, CA5B, PREX2, PDE3A, EVA1C, ADARB1, CDIP1, PTPRG, TRIM28, MBNL3, NEURL1B, MRPL12, FKBP1B, PKMYT1, CD1D, SCN1B, GEMIN5, DBNDD2, TCHH, RPS19BP1, DDT, DENND2A, PRSS12, FOXF1, CYP51A1, SULF1, TBL3, PRELID1, EFEMP1, FASTKD4, LEPR, LRIG1, PNO1, EIF4EBP1, BTNL9, LYPD6, PCOLCE2, SNX18, SMAGP, ADGRV1, MOXD1, CCT7, ALDH1B1, NOTUM, ROR1, ELOVL2, NIFK, SYDE1, SSTR1, GART, TUBB2A, DAZAP1, DDX54, IDI1, SCRIB, TTLL7, CPLX2, SGTA, RFTN1, SLC9A3, TMEFF2, WEE1, FZD1, POLR1G, PITRM1, GAP43, GFRA2, SAT1, BMP6, NOP16, TOP1, BAALC, RBPMS2, KIF1A, HSPB1, PDCD2L, FSCN1, CCDC3, BACE2, SH3TC2, BTN1A1, PKP2, FABP3, EREG, JUN, GINS4, UTP14A, ARHGAP10, ELF3, TFAP4, HLX, FAM184B, CAMK2N1, ERG, SLITRK4, ALPL, NCK2, WNT2, SOX11, SRSF1, COL25A1, PTPN21, RPS19, RHOU, RPS2, RERG, MTCL1, LRRN2, SLC39A8, RNF44, IPO5, RCC1, EFHD2, ZNF704, PRKCB, GJB2, PRRX2, DPYSL5, ULBP1, EPHA8, AK5, STOX2, PELP1, BDH1, RPS14, DHX37, HNRNPF, IL20RA, HNRNPAB, NT5DC3, MALL, C1orf115, ADCYAP1, HHIP, MRPS15, CHAC1, FAM171A1, MRPL2, SOX8, TNFRSF1B, RFK, B3GALT5, MMD, SCLY, NKD2, CACHD1, MN1, RPL36A, NOC2L, C3orf70, THY1, HK2, PDZRN3, RGS5, BNC1, AUTS2, ETV4, GLRX5, ATP10A, NEFL, GPATCH4, SFPQ, CTBP2, ELAPOR2, COCH, KCNK10, C1orf198, TRIM36, STX1A, SUMO3, FGD5, SLC16A9, EPHB1, PIF1, DMD, JAM2, MID1IP1, PARP1, FAM110B, NUAK1, RAB3B, RBM38, DBN1, FEZ2, KCNC1, H1-10, PROSER2, GPR156, ARHGAP17, MCM10, LY6K, MYO10, CLUH, KIAA0040, PRKX, CGN, HSPA12B, PEG10, RPS10, H2AC25, SMIM43, NRCAM, GTPBP4, CCND1, NAMPT, ETS2, SIPA1L2, NRG1, CAMK1D, EBNA1BP2, THEM6, CDH13, RPL38, PODXL2, MCM2, SLITRK2, RPL36, TCOF1, WWC2, PLCXD3, UNC5D, KCTD15, PPP4R4, SEMA3D, ACKR3, JDP2, LHX9, PODXL, MYEOV, ST3GAL1, ANKRD33B, TUBB2B, NR1H4, CYP2U1, GRIN2A, NPM1, SF3A2, MFSD2A, MT1M, GRB14, APLP2, ACTN1, PABPC4, NTHL1, SUSD5, IGF2, FRMD6, GALNT18, THBS1, EPB41L2, LYPD1, FLT4, GRPEL1, ESX1, NDRG2, NUDT11, CARMIL2, COLGALT2, HOXC12, TMEM97, MYOF, HES2, AKAP1, LMX1B, TRABD2A, NME4, PHF19, STXBP6, NFKBIB, C1QBP, NES, TMEM108, HOXC8, SMURF2, TOMM40, ADAM11, MME, RASL10B, RAP1GAP2, DNAJA3, HS6ST2, TTC7B, CCT5, RBMX, FABP4, POLR1B, PARM1, EDARADD, ECHDC3, GRB10, SALL1, NOP2, PRKCE
Column: NIHMS1838959-supplement-2.xlsx-Downregulated_genes_padj_0_05-Table_S1_Differentially_expressed_genes_in_MPNST_cell_lines_with_SUZ12_re-expressed
Caption: downregulated and upregulated, respectively, upon the restoration of a functional PRC2 (padj < 0.05, **Table S1**)

Genes (1307): SETX, UBR2, PABIR2, SEMA3C, CXXC5, POFUT4, AP1G1, SP140L, SGCE, ITM2B, MED23, NCSTN, SLC31A1, EDIL3, EIF4G3, B4GAT1, ATG13, KIRREL1, DIAPH1, ZDHHC5, SLC38A7, FUCA1, BCAP29, NOMO3, BTN2A1, SCARF1, UBFD1, CNPY2, SETD5, AHNAK2, HSPA13, PIP4K2C, TRIM59, ARSI, RNF213, ARHGEF10L, HEXIM1, RBFOX2, UFC1, PRKCI, VPS13B, CEP350, PELI1, LMBRD1, FKBP14, MAN2A1, COL3A1, NRP1, MED14, DEGS1, SMPD1, ABCA2, SHISA5, NAV1, KIAA0232, CNOT8, CMTM3, VGLL4, TRPS1, BMPR2, CARD6, ARHGEF5, CRTAP, PRAF2, NCKAP1, GOLGA3, RIPK1, NIPAL3, SYCP2, GALNS, PLPPR2, ZKSCAN1, SLC35F6, ITGA2, UBE2H, PCMTD1, P3H3, ARLN, CREB3L2, CNTNAP1, DHX40, TPP1, LOXL4, SPOCK1, CARF, ZFX, FBXO2, SERPINB6, LAMP1, LATS1, SPPL2A, RO60, MPHOSPH9, GPAT3, LAPTM5, PURA, RPN2, CCDC14, GDAP2, ARMCX4, HEATR5A, ZFYVE16, ACADVL, NBAS, MPDZ, ARHGEF17, ZBTB1, IL6ST, AP3B1, GLG1, MVP, ARL1, GNG2, KLHL28, MARVELD1, SERINC3, ZMIZ1, WDR6, ATM, TMEM131, MAN2B1, CDC73, P3H1, DMXL1, DCBLD2, CD109, RECK, LPIN2, FNTB, MFSD8, PPP2R5B, SOS1, POMT1, IFT70A, GGCX, ITGA3, ERBB4, RSF1, SEC22B, CLIP3, C3orf80, HMGCL, FMN1, NCKAP1L, SLC35E2B, ATP6AP2, DYNC2LI1, ACO1, FUT8, CTNND1, NMI, B4GALT4, BLCAP, YIPF4, RPRD2, CPEB4, CTSO, TP53BP1, PLD3, CHPF2, IRF7, ATP2B1, ASAH1, KBTBD2, TUBA1A, ZNF436, TULP3, EBF1, IFI16, BPTF, CUX1, CEP250, MANEA, ZC3H6, R3HDM2, MAN2B2, CHRNA9, TCAF1, USP34, KDM4A, OAS1, ACTR10, FNDC3B, NPTN, ATXN1, MAP1A, ETV1, MINPP1, RNASEL, SLC35B2, MAPK6, ELF1, PHIP, EFEMP2, BIRC6, DIP2B, USP9X, OSBPL2, ATP10D, TRPC1, ZC3HAV1, EIF2AK3, VPS13C, COL1A2, FAP, B4GALT1, MMP14, ERN1, SEC62, FGFR1, MCFD2, LIPH, GABARAPL1, CTSS, BTBD3, FAM120C, B2M, SIRPA, SLC12A6, BEX4, APOL1, SCAF11, RPS6KC1, TSHZ2, SEC61A1, TSC1, C6orf62, PLPP6, ABCC10, BMPR1A, GBE1, ZER1, SLC44A1, RINL, BAZ1A, FRRS1, SPATA20, GSK3B, TLR6, NBR1, UBXN7, PPP1R3C, LTA4H, SHC4, TMEM245, YPEL5, FAXDC2, EFR3A, ADAM9, OGT, YPEL3, ST6GAL2, PSAP, LAMA4, CMTR1, WBP1, JMJD1C, SH3BGRL, UBXN4, KDM6A, HECTD4, ACOX1, GALC, MOB3C, GALNT6, MIEF2, PLSCR4, TGFBR2, PAM, SLC9A7, KIDINS220, ERAP2, MIER1, SUSD6, HEXA, NEU1, ATF6B, CBY1, PARP10, PCDHB10, TMEM248, ORAI3, SFMBT2, ACP2, SLC39A10, FOXRED2, PIEZO2, ZSWIM3, SLC46A1, TRAFD1, TMEM50A, TAPBP, ITGA5, SCARB2, PRCP, TNFAIP2, DDX60, ATF6, TASOR, CALCOCO1, FKBP10, SYNRG, YAP1, MANBA, MXD1, CLIP4, SLC44A2, SLC35F5, SPCS3, NOTCH2, DNAL1, HSPG2, COL4A1, C1RL, OSTM1, PTEN, RASA1, UGGT2, TRAPPC13, TRANK1, UBA7, BRAF, LMBRD2, ZNF512B, SDF2, ARSK, NCOA3, SUPT6H, PLXND1, DCAF5, C1QTNF6, ADAMTSL4, PIK3CA, VEZT, TPST1, FAM168A, MIGA1, NAALADL2, PPIC, ATP6V0D1, KDM4C, CASD1, LOXL3, MAN1B1, ITGA10, NUMA1, IRF9, CD248, RAB27A, PHLDA1, SLC16A4, ATP7A, PXDN, GCC2, SDC4, LGALS3BP, SULT1C2, SNX14, ST18, TMEM106A, PCDHB9, MED24, RCOR1, GFM2, CNTNAP3, PHF21A, MKRN1, IDUA, ATG2B, TMED5, CDKN2B, AHI1, PLOD2, BOD1L1, PLEKHA2, LIPA, CNOT6L, STX12, EXTL2, SAMD8, CNOT12, AMBRA1, GOLGA8N, KIFAP3, NFE2L1, GOLM2, MR1, ARSB, JAK3, POGLUT3, DPY19L4, NHLRC3, BMP1, BPNT2, CLIC4, BMF, STT3A, PSMB8, DOCK1, TRIP12, CTSD, STIM1, SCFD1, TIPARP, RAB5B, TEP1, PRKACA, WNK1, PCDHB2, NUCB1, TNFRSF1A, BLTP3B, GNPTAB, CLOCK, COL5A1, CERS5, FAM20C, USO1, CA11, ADGRF4, SRP54, SLC16A7, P4HA3, C6orf141, TP53, TPR, DENND5B, LAPTM4A, YIPF3, SLC2A10, MFGE8, ANKRD17, MBTPS1, CTBS, MILR1, SCPEP1, SECISBP2L, SLC38A10, GPX8, C12orf57, DSEL, ACAP2, WWP1, SPTAN1, GOLGB1, QPRT, ARHGAP42, LPCAT2, LPAR6, SLC7A8, NOMO2, MYORG, PDXDC1, CPS1, APP, SLC30A4, SYT11, ADAM17, MRC2, PDGFRB, HSD17B4, ARL6IP5, ATP6V1H, SERPINB1, SYNGR2, P4HTM, CD276, ITGB1, RAB7B, PCDHA6, CERT1, INPP4B, RRM2B, NDST1, MARF1, STXBP3, RNF170, ZFYVE26, UFL1, CPD, CBLB, TK2, TRIM38, KDM6B, ZNF484, ATP2B4, LMAN2L, SKAP2, FAM177A1, IL13RA1, KIAA1217, HEXB, NUB1, RNF217, VWA1, MYRF, ADPGK, SUZ12, ZBTB41, VCPIP1, MAGED1, HTT, NBEAL1, MBD5, P3H4, IGF2R, PCDHB16, ARHGAP31, SYNJ2BP, TSPAN4, VPS45, ALDH3B1, EP300, IRGQ, SLC30A7, PGPEP1, DERL1, POFUT2, KDM5B, BTD, TM7SF2, TOR1AIP1, BRWD1, PAPSS2, CDK19, TMEM263, SH3BP2, DNAJB14, ITFG1, AGO3, PHF20, STK38L, SGCB, AKAP9, MLLT11, FBN1, CASP1, ACBD3, TRAM1, ARSA, LRP1, SLC10A3, PI4KA, APBB2, TGOLN2, RIT1, CERCAM, CEP97, FANCL, MPZL1, PBXIP1, PCYOX1, RBM5, TMED4, DNASE2, KMT2E, NXPE3, MTHFR, SGSM3, HFE, MIB1, FKBP7, PCDHB8, PTGIR, SP100, DNAJC16, SLC26A2, PROS1, FSBP, PARP9, TUG1, CCPG1, KCTD7, RARG, PARP14, PPP1R15B, YIPF5, SAR1B, CCDC88A, SH3BP5, VAT1, ZNF264, NEK9, RHBDF1, ABCA8, MTMR2, FBXL20, CHMP1B, ENTPD4, SUDS3, CHMP3, CDC50A, CTSZ, MAP3K2, EPHA7, APOL2, SLC2A13, FAM234A, PDIA3, TMED7, IFI30, SPART, PCLO, SPARC, FURIN, GOPC, TNFRSF10B, PEX13, C21orf91, CTNS, OGA, ERLIN2, LTBP2, CAMSAP2, PLD1, DDX17, KRT81, SLC16A3, SLC35D2, PRKCD, ZCCHC24, SUPT7L, OS9, NPIPB9, ZFYVE1, MAN2A2, IFITM2, ERC1, MAU2, ZNF217, TMEM87A, QSOX1, RNFT1, CFH, ULK1, AQP3, SSH2, CCR10, PTPRE, ACP5, ZSWIM8, MXRA8, TBC1D8B, DPP4, ABCA7, IDS, SMIM14, TM9SF3, TMEM184A, TIE1, EPHX1, NR3C1, ERP44, EXOC7, ARHGEF12, PIKFYVE, ATRX, PTPRA, ZNF518A, MTMR11, MYLK, PPP4R3B, IFITM1, FAABTP, PCDHA11, UNC5C, TES, BIRC2, OCIAD1, VAMP2, PSEN1, TNFAIP1, VPS50, ACVR1, NAP1L5, SON, TYRP1, SNX19, ABHD12, PHTF1, DYRK1B, HBP1, GFPT1, TM7SF3, MAP4K3, VPS53, DDR2, ADNP, ZNF827, MAN1A2, FBXL5, DENND4A, PGAP3, CSRNP2, CSRNP3, SUMF1, ANKIB1, CD52, SAMHD1, CCDC186, CYP1B1, HEG1, OSBPL7, PML, CELSR1, TTC3, APPBP2, TUSC3, LGMN, SLC17A5, SLC39A13, CPXM1, BRWD3, ATOSB, SEMA3B, DOK4, DNAJC3, AK1, ICA1L, TOR1AIP2, BST2, GRN, PCDHA4, ZFP36, IKZF2, IL10RB, STARD3NL, C1GALT1C1, AGPAT4, PCDHGB4, EXT2, B3GAT3, B3GNT9, BBX, AGL, ADCY6, NOL4L, RBM7, STAT4, PRKAR1A, P2RX6, CCDC117, GXYLT1, MTMR3, ZNF644, SSR1, GALNT5, CRELD1, HSD17B11, EDEM1, EXTL3, GBP2, FAM8A1, IFI35, RGS2, ITGA11, STAM2, PTK7, COPB2, PGM1, ATXN7L3B, MIA3, AP2A1, CHD4, TRPC4AP, TPST2, RFX5, AAMDC, TM9SF1, TTPAL, CD99L2, IFNAR1, ARRDC3, FRS2, TET2, CLCN7, OAS3, TBC1D5, ADGRG1, ARIH1, SLC9A1, PLEKHA4, FNIP1, PTPRK, GLT8D1, MFAP2, MFSD1, PRRC1, CLSTN3, DENND1B, ENG, ERBIN, PNPLA8, RDX, GLS, ABHD3, CLTC, DGCR2, EMSY, NAGLU, KDM5A, MAPK14, CFI, XIAP, IL17RC, TNKS, ABCC1, POPDC1, GNS, ARL2BP, TSPAN3, GOLPH3L, KIAA0513, HGSNAT, ZDBF2, TUT4, LOXL1, GBP1, ZNF585A, RCN2, UNKL, EMC1, OXR1, NIPBL, CDH7, SUN1, RETREG3, IFI44, MOGS, ANTXR1, EPM2AIP1, ERGIC3, GXYLT2, STXBP5, ANKRD50, SUCO, PJA2, LMAN1, MAGT1, LRP10, IRF1, SEC23A, COG6, KIAA0319L, WDR26, MIA2, GANAB, USP9Y, FUCA2, PLTP, CLIP1, ESYT2, TBC1D20, LAMP2, AIG1, SATB2, GAA, EFCAB14, AFF4, DAG1, FEM1B, SERPINI1, NUDT9, PCMTD2, CDKN2C, TOGARAM1, SEC24A, SDCBP, FAM13B, GALNT2, SERINC1, PIP4K2A, RABGAP1, CLEC16A, GPNMB, HMGXB3, PIGN, DUOXA1, CLDND1, REV3L, SLC66A1, STAT3, ARMCX3, AMMECR1, TTC17, CLDN4, BTN3A3, OSTC, AHDC1, PLPP1, TM9SF4, CDK15, PCDHA2, MAP9, RFX7, PCDHGC3, AGRN, ATP6V0E1, GPSM3, SFXN3, PRR14L, WDTC1, VHL, DNAJB4, IFT80, FBXO11, DTX3L, ARCN1, HELZ, FNDC3A, SEMA3E, TMEM106B, FAM3C, RAB2B, PDGFD, TMEM165, HUWE1, CUL7, SELENOM, TENT2, MELTF, FAM89B, C5orf24, BCHE, EIF2AK2, RNF146, DSE, GNA13, ANKHD1, ARID4A, GLMP, NECAB3, SIDT2, CLN8, TRAM2, PHF8, MAP3K4, ANKRD28, PIEZO1, AHR, SCG2, ABCD1, HTR7, ROS1, SAMD9, ATOSA, DNAJB2, MAML1, PON2, ZFAND5, CUBN, YME1L1, ADAR, GINM1, EML4, GALNT10, MTPN, IFI44L, TGFBI, OSBP, XRN1, WBP2, TENT5A, ATP6V1A, EIF2AK1, CFL2, CYBRD1, CNPY4, CHD9, CACFD1, NNT, CENPT, CALHM5, MOV10, RNF24, PNPLA6, ORAI2, EGR1, DCUN1D3, NFE2L2, ATP11B, MED13, ARFGEF2, NUCB2, BTN3A2, CLK1, IL11RA, TFPI, PCDHB3, MRTFB, MFAP3, ITPRID2, KDM5D, PC, BTN3A1, UBA6, EDEM3, MAVS, JOSD1, IFI6, WASL, SNX21, C5orf15, POPDC3, BCL2L13, SLC35D1, TRIP11, NOMO1, ZDHHC20, SNX16, GBP3, STAT6, ECM1, GPATCH2L, PLEKHA5, TMX3, RCBTB1, P4HA1, ZNF793, CTSA, FAT1, SARAF, KIF3C, PLA2G15, UTP14C, H6PD, SP1, VPS35L, TCTN2, RAP1B, HIVEP2, NOTCH3, RASSF9, UBR1, ZSWIM6, PCDHA10, ATF7IP, TIMP2, BRIP1, COL5A2, DOP1A, SOS2, SERPINB5, KMT2C, ATRN, DCAF8, ARNT, LAMB1, ZNFX1, ACBD5, ERGIC2, GALNT1, RNF10, TP53INP2, TCN2, RC3H2, CFLAR, FKRP, TMEM127, STAT2, N4BP2, LTBP3, B3GALNT1, DNAJB9, BACE1, SERPINH1, LINGO2, SLC50A1, ANKFY1, RFTN2, SLC12A8, UQCC1, UEVLD, TCEA2, SH3PXD2B, JUP, FAM53C, INSIG2, MEIS3, PCDHB7, RCN1, EID1, ELMOD2, DISP1, ATP6V0A1, GABARAP, ATP6V1C1, MFAP4, RCOR3, DCTN5, GLB1, TANK, IFITM3, SEC31A, TCTN1, GTF2IRD2B, HS2ST1, IGIP, ADGRA3, VPS39, PIGS, TBC1D32, RAB22A, ZDHHC17, NCOA4, ARSD, NPEPPS, VASN, CD164, LRP6, DNAJC10, ERCC6, KDM2A, RBL2, RNF103, TRIM37, CAB39, MOSPD2, SORL1, AGO1, PLXNA3, TRAPPC9, CLCN3, SNX13, BEX3, SLFN5, ACSF2, STON1, PITPNM2, TSPYL4, NUMB, IQSEC2, PIK3R3, WDFY3, TXNDC15, DDX60L, TWSG1, PCNX4, LEPROT, C6orf89, PKD2, TMF1, ST3GAL2, SLC30A6, ERLEC1, WBP1L, ARL5B, MPZL3, KLHL24, ZC3H11A, ARHGAP5, OAS2, CHI3L1, IBTK, LAMA5, LAMC1, SLC30A9, CD63, BNIP2, ANKRD12, ZMYM2, CD22, SP140, CHMP4C, MON2, MKNK2, LRIG3, LRBA, SH3GLB1, FCGRT, EDEM2, PLOD1, DENND4C, IKBKE, SPP1, TBCK, MOSPD1, F11R, STAT1, DGKQ, UNC50, KANSL1L, BBS9, SEZ6L2, UMAD1, KLHL42, KLHL27, LYST, BMERB1, TMEM59, KIF1B, SMIM11, SLC38A12, TMEM192, CPLANE1, IGFBP6, PINK1, ERRFI1, FKBP15, IL1RAP, LRRC17, NYAP1, FBXL17, GPC6, SRPX2, SS18, PPP3R1, SIK2, OPTN, IREB2, PPIP5K2, SCYL2, NRDE2, MEF2D, CD46, SGSH, OSMR, STX16, NREP, AMFR, SCAMP1, PGAP1, RAB27B, RAB3GAP1, CSTPP1, LAMB2, ZMYND8, EIF4EBP2, FKBP9, ZNF652, ELK4, TMED10, MKLN1, CHM, MMP16, PCNX1, PPP2R1B, BAZ2B, TNK2, HELZ2, ABI2, TM9SF2, DNAAF19, CHD2, TSPYL1, CSNK1G1, SAMD9L, TTBK2, ORMDL3, ZFP36L1, CLSTN1, BTN2A2, BET1L, ATG14, HIPK3, KIFC2, HYAL2, HECTD1, HCFC2, POU2F2, PTPN14, YIPF6, ATP6AP1, MATCAP1, APOL6, GPR87, SSBP2, RASA4, SEC24D, SERTAD3, SLC38A2, UVRAG, ARMC9, UGGT1, AAK1, ENTPD7, PCDHB5, MAP2, GBF1, GPR107, GASK1B, ADAM28, B4GALT5, TMEM87B, GDF5, CCDC127, PATJ, THBS3, ARID4B, EVC, SPAST, LTN1, CBX5, GDE1, UBE2L6, SEL1L, GBA1, TRIOBP, MFSD11, PTGFRN, DCBLD1, DNASE1L1, DNM1, ZNF609, SLC6A8, ECE1, NLGN4Y
Column: NIHMS1838959-supplement-2.xlsx-Upregulated_genes_padj_0_05-Table_S1_Differentially_expressed_genes_in_MPNST_cell_lines_with_SUZ12_re-expressed
Caption: downregulated and upregulated, respectively, upon the restoration of a functional PRC2 (padj < 0.05, **Table S1**)

Paper: PMC9585487 (part 2 of 3)
